Paper: PMC3366948
Source: Rummagene, which extracts columns of genes from supplementary tables. Genes are given as human symbols even where the study used another organism, and not in the table's order.

Column: pone.0038463.s007.xlsx-TableS3-Unnamed_2
Caption: (**Table S3**)  368 retained SNVs. (XLSX)  Click here for additional data file
Genes (55): NF1, KIT, JAK3, TET2, PDGFRB, MSH6, STK11, MSH2, FGFR3, CDK4, KDR, PIK3R1, FGFR1, PDGFRA, MET, GATA1, MAP2K4, BRAF, KRAS, VHL, PTPN11, ERBB2, PTCH1, MDM2, HRAS, PIK3CA, NF2, NOTCH1, MPL, FBXW7, MLH1, APC, PTEN, NRAS, ALK, CDKN2A, RUNX1, EGFR, JAK1, RB1, FGFR2, PHF6, WT1, ATOH1, SMARCB1, PMS2, SOCS1, FLT3, JAK2, LCK, CTNNB1, ETV6, TP53, PIM1, RET

Column: pone.0038463.s014.xls-TableS10-Unnamed_4
Caption: (**Table S10**)  Selected positions for Sanger sequencing validation. (XLS)  Click here for additional data file
Genes (71): APC, NRAS, JAK1, CDKN2B, FBXW7, FGFR2, PHF14, PTPRO, MST1R, SUMF1, LCK, PIK3CB, FGFR1, PPM1B, PTPRD, FOXP4, TNK1, PTPRT, PTPRM, RB1, PTPN2, PTPN13, HMGXB3, IGF1R, TYK2, RET, BRAF, KDR, STK11, KRAS, SOCS3, IRS2, PIK3CG, PTCH1, PDGFRB, CBL, PTPRC, PTPN11, TP53, NF1, VHL, SMARCB1, PTPN14, FGFR3, SPRY3, PTPN1, MET, JAK3, JAK2, MSH6, PIK3R1, PMS2, ALK, NOTCH1, TET3, EGFR, SPRED2, MAP2K4, TET2, SOCS1, PIM1, PIK3CA, PTPN23, AXL, SPRY4, FLT3, RUNX1, CTNNB1, KIT, ATOH1, TET1

Column: pone.0038463.s013.xlsx-Table_S9-Table_S9_97_selected_genes_for_capture_and_their_targeted_exons
Caption: **Table S9**  97 selected genes for capture and their targeted exons. (XLSX)  Click here for additional data file
Genes (96): EGFR, PMS2, PTPN9, PTCH1, PTEN, PIM1, PTPN14, PHF14, KDR, CEBPA, PDGFRA, IRS2, CDK4, PHF6, TGFBR2, PDGFRB, PTPRC, CTNNB1, HRAS, MSH6, NF2, PTPRM, PIK3R1, PTPN1, PIK3CB, SPRED3, SPRED2, CDKN2B, ALK, MSH2, JAK2, FGFR3, ATOH1, LCK, PIK3CA, JAK3, SUMF1, WT1, MET, TET2, VHL, SOCS3, FGFR2, BRAF, PTPRO, MDM2, FLT3, SOCS1, PTPN11, PTPN2, MLH1, NPM1, KRAS, NRAS, SPRED1, SPRY3, PIK3CD, SPRY1, MST1R, TET3, NF1, SMARCB1, RB1, PTPRT, GATA1, MPL, AKT2, TYK2, RET, TNK1, CBL, RUNX1, PTPRD, FOXP4, ETV6, CDKN2A, PTPN6, KIT, IGF1R, APC, ERBB2, SPRY4, PPM1B, TP53, NOTCH1, MAP2K4, AXL, FBXW7, PTPN13, FGFR1, CSF1R, PTPN23, PIK3CG, TET1, STK11, JAK1

Column: pone.0038463.s008.xlsx-TableS4-Unnamed_3
Caption: (**Table S4**)  Point mutations from the Cancer Cell Line project and their detection status by different analysis pipelines. (XLSX)  Click here for additional data file
Genes (9): FBXW7, KRAS, MSH6, FLT3, NRAS, TP53, PIK3CA, NOTCH1, PTEN
